Paper: PMC12589796
Gene lists read by software from the paper's tables and supplementary files (Rummagene). Names were converted to human gene symbols, whatever the organism studied; row order is not kept.

Column: sj-pdf-1-ccx-10.1177_10732748251386499.pdf-3-Unnamed_0
Genes (30): TBX15, BRCA1, RAD51C, KRT7, MEGF11, TAFA4, ZNF614, PTGDR, NRN1, HS3ST2, COL6A2, HOOK1, HIC1, EDN3, PHOX2A, LHX1, JMJD8, CPEB1, ZNF671, CEND1, APC2, AOX1, ST6GAL2, PHACTR3, PCDHGA11, RAMP2, CLDN5, POU4F3, NKX2-8, AMPD3
